Paper: PMC7928327
Source: Rummagene, which extracts columns of genes from supplementary tables. Genes are given as human symbols even where the study used another organism, and not in the table's order.

Column: fgene-12-599350.nxml--Gene
Caption: mitogen-activated protein kinase 8 (Mapk8), were found to be associated with “atherosclerosis” and “plaque” (**Table 2**)  The literatures of target genesPTGS2IL10VEGFAIGF1HSPD1PARP1ABCA1PPARACXCR4LPLIL1AFN1IGFBP3ESR1GJA1EGR1SOD2TNFRSF1ASLC9A1HRH1APPTRAF6MAPK8IGF1R
Genes (24): IGF1, FN1, MAPK8, PTGS2, VEGFA, HSPD1, TRAF6, HRH1, APP, GJA1, PARP1, ESR1, SLC9A1, PPARA, LPL, IL1A, EGR1, ABCA1, SOD2, TNFRSF1A, IL10, IGFBP3, CXCR4, IGF1R
